Paper: PMC6220990
Source: Rummagene, which extracts columns of genes from supplementary tables. Genes are given as human symbols even where the study used another organism, and not in the table's order.

Column: JCB-119-8797.nxml--Hub_gene
Caption: normal samples for hypomethylation/high‐expression hub genes (Figure 7D‐F). The outcomes are summarized in Table **1**  Validation of the hub genes in the TCGA databaseHypermethylation/low‐expressionPPARGC1ACREBBPEP300Hypormethylation/high‐expressionCD44SPP1MMP9
Genes (6): CD44 CREBBP EP300 MMP9 PPARGC1A SPP1
